Paper: PMC9180701
Source: Rummagene, which extracts columns of genes from supplementary tables. Genes are given as human symbols even where the study used another organism, and not in the table's order.

Column: foods-11-01573.nxml--Biofilms; foods-11-01573.nxml--Sample
Caption: and those reinforced with MF and BN at various concentrations are also presented in **Table 3**  Thickness and optical properties related to the biofilms colorF1F2F3F4F5F6F7F8F9F10
Genes (8): F3, F8, F10, F7, ATP5PF, F5, F9, F2
